Paper: PMC12343817
Source: Rummagene, which extracts columns of genes from supplementary tables. Genes are given as human symbols even where the study used another organism, and not in the table's order.

Column: 41598_2025_Article_15647.nxml-Table_1-Gene
Genes (22): LEF1 CD44 RUNX1 BMI1 GATA2 WNT6 PROM1 AXIN2 HES1 CTNNB1 THY1 FZD2 ALDH2 CD34 HOXB4 KIT HES5 HEY1 ALDH1A1 CXCR4 NOTCH1 GAPDH

Column: 41598_2025_Article_15647.nxml-Table_2-Gene_symbol
Genes (59): CACNA2D2 PLCG1 ITGA5 E2F5 LUM MEIS1 CTNNB1 TLN1 LIMD1 LEFTY2 BMPR1A ITGB3 NOG YWHAG JAK1 TGM2 EPCAM SKP1 SOCS2 SMAD2 PRKAG2 FYN ID2 ALDH9A1 STAT1 ALDH7A1 DUSP7 TGFBI GATA3 NLK EXT1 RASGRP2 YWHAE CD34 CDH1 PARD3 CACYBP PTPN6 SLC25A4 LDB1 MAF SIRT1 FLNB SRC TGFB1 ADAM10 ITGA2B CTBP1 ROCK2 SHC1 BAMBI G6PC3 FOSL2 TBL1X TET1 VEGFC YWHAB RAP1B ATM
